Gene lists read by software from the paper's tables and supplementary files (Rummagene). Names were converted to human gene symbols, whatever the organism studied; row order is not kept.

Genes (5): DLL4, DLL1, JAG2, JAG1, DLL3
Column: OncolRes-33-59113.nxml-Table_1-Notch_receptors_or_ligands

Paper: PMC12144631
